Source: Rummagene, which extracts columns of genes from supplementary tables. Genes are given as human symbols even where the study used another organism, and not in the table's order.

Genes (6): TGFB1, MMP2, GAPDH, TIMP1, MMP9, COL1A1
Column: 1471-2474-14-2.nxml--Target_genes
Caption: a guanidine isothiocyanate buffer. Subsequently, total RNA was extracted with phenol and chloroform/isoamyl alcohol (49:**1**)  Primer sequences of target genes for real-time PCRGAPDHCOL1A1MMP-2MMP-9TIMP-1TIMP-2TGF-beta-1

Paper: PMC3621429
